Source: Rummagene, which extracts columns of genes from supplementary tables. Genes are given as human symbols even where the study used another organism, and not in the table's order.

Genes (17): ARHGEF15, PDGFD, MDN1, TXNDC2, RELN, EMILIN2, GOLGB1, LAMB3, PDLIM5, URB2, KIF17, CYP24A1, CDHR2, POU5F1, ARHGEF10L, LY75, BRWD1
Column: 1753-6561-5-S9-S100.nxml--Gene
Caption: associated with the phenotype Affected. The mean number of markers used per tree was **1**  Top identified signals: frequency table of tree regression using LASSO markers, n = 199LAMB3PCLKCMDN1PDLIM5KIF17SIRT1,* HERC4, MYPN, PBLD, CXXC6, CCAR1, VPS26A, HK1, C10ORF35, H2AFY2, AIFM2, LRRC20, EIF4EBP2, NODAL, KIAA1274, PRF1, ADAMTS14, PCBD1, SLC29A3, CDH23, CAMK2GTXNDC2CYP24A1EMILIN2ARHGEF10LARHGEF15GOLGB1KIAA0133LY75RELNPDGFD*BRWD1POU5F1

Paper: PMC3287823
